Paper: PMC7878838 (part 3 of 8)
Gene lists read by software from the paper's tables and supplementary files (Rummagene). Names were converted to human gene symbols, whatever the organism studied; row order is not kept.

Column: mmc7.xlsx-Tab_a-red
Caption: are enriched in DEGs for MONs versus ORGs at one or more time points (**Table S6**)  Table S6. WGCNA Analysis in MON and ORG Samples at TD2, TD11, and TD31
Genes (607): ABCF3, ACADL, ACBD3, ACBD5, ACTL10, ACTR10, ADAMTSL5, AHNAK2, AHRR, AIMP1, AKAP11, ALCAM, ALG2, ALS2CL, AMN, ANAPC13, ANG, ANKIB1, ANO4, ANXA11, ANXA2R, ANXA4, AP1G1, APOE, APOL2, APP, ARAP1, ARFGAP1, ARFGAP3, ARFGEF2, ARHGAP1, ARHGAP18, ARHGAP5, ARHGEF3, ARL8B, ASAH1, ASB14, ASB3, ASS1, ATG16L1, ATP13A5, ATP6V1A, ATP6V1C1, ATP6V1E1, ATP8B2, ATXN1, AZU1, B3GALT5, B4GALT4, BAMBI, BBS7, BBS9, BCAP31, BCAT2, BEGAIN, BET1, BET1L, BIVM, BLZF1, BPNT2, BTBD1, BTBD19, BTD, C12orf60, C14orf119, C22orf23, C5orf15, C6orf89, C7orf25, CADPS2, CASP8, CAST, CASTOR1, CCDC152, CCDC186, CCDC6, CD164, CD226, CDC42BPG, CEP63, CEP85L, CERCAM, CHMP4C, CHPF2, CHST3, CHST7, CLDN14, CLEC2A, CLINT1, CLN5, CLTC, CMPK1, COG5, COL4A4, COPA, COPB2, COPG1, COQ10B, CPA4, CPEB1, CPVL, CPZ, CSPG4, CTAGE1, CTAGE9, CTBS, CTSA, CTSB, CTSL, CUTC, CXCL14, CXXC5, CYB561D1, CYBRD1, CYLD, CYP2U1, DAGLB, DAP, DDOST, DENND2C, DHRS3, DIPK1A, DMKN, DMXL1, DNAAF4, DNAJB9, DNAL1, DOK6, DSTYK, DYM, DYNLT4, EDEM1, EFEMP2, EIF2AK3, EIF2S3, EIF5A2, ELL3, ELOVL7, EMC7, EML2, ENPP3, ENPP5, ENTPD5, ENTPD7, ENTREP1, EPHX1, EPRS1, EPS8L2, ERCC5, ERICH6B, ERLEC1, ERLIN2, ERO1B, ERP44, ESYT2, EVA1A, EVA1B, EVI5, EXOC8, FAM114A2, FAM177A1, FAM50A, FAM8A1, FBXO2, FGD5, FHIP1A, FIBIN, FKBP10, FKBP15, FLYWCH1, FSTL3, FURIN, FZD6, GAL3ST2, GALC, GALK2, GAPVD1, GARIN5B, GARRE1, GBA1, GCC2, GFPT1, GGCX, GHR, GINM1, GLIS1, GLMP, GLT8D1, GMDS, GMPPA, GNAL, GOLGA2, GOLGA4, GOLGA5, GOLGB1, GOLPH3, GOLT1B, GPD1L, GPNMB, GPR135, GPR155, GPR157, GPR176, GPR78, GRAMD2A, GRAMD2B, GRM1, GRN, GTPBP2, GXYLT2, HADHB, HDLBP, HEATR5A, HEXA, HIPK3, HLA-E, HMGCL, HMGXB3, HOGA1, HPS5, HSD17B2, HSF2BP, HSPB8, HYKK, IFITM1, IFNAR1, IFNGR1, IGFBP7, IGFN1, IGIP, IL17RA, IL20RB, IL23A, IMPACT, INCA1, INTS10, IP6K3, IRF1, ISY1, ITCH, ITGB6, ITIH5, ITM2A, ITM2C, ITPKB, JAK1, JAZF1, JOSD2, JRKL, KANK1, KAZN, KCNK6, KCTD12, KCTD21, KDELR2, KIAA0319L, KLF9, KLHL30, KLRF2, KRT86, L3HYPDH, LAMP1, LAMP2, LEMD2, LGMN, LHFPL2, LONRF3, LOX, LRP10, LRRC8E, LRSAM1, LURAP1, LYSMD3, MAL, MAL2, MAN1B1, MANBA, MAPDA, MARVELD1, MARVELD3, MBTPS1, MBTPS2, MCEE, MCTP2, MECR, MED8, MET, METTL15, MFAP3, MFAP3L, MGAT1, MGAT2, MGAT4B, MIA3, MICU1, MIGA1, MINDY2, MMP14, MMP24, MNMIP1, MORC4, MORF4L2, MOSPD2, MPP7, MPPE1, MRC2, MRNIP, MRPL40, MS4A6A, MTBP, MTDH, MXRA8, MYL3, MYO18A, MYO5B, MYOM1, NAGK, NAGLU, NAT9, NCEH1, NCOA3, NCOA4, NDUFS1, NECAB1, NEFH, NEURL2, NFATC2, NFE2L1, NIBAN1, NICN1, NIPAL3, NMRK1, NPAS1, NPTN, NRBF2, NUDT18, NXNL2, OAT, OCRL, OMA1, OSBP, OSBPL9, OSGIN2, OSTM1, OXNAD1, P3H3, P4HA2, P4HB, PAFAH2, PARD6B, PATJ, PBXIP1, PCMT1, PDE11A, PDE7B, PDLIM3, PDLIM4, PFKFB2, PGM3, PGPEP1, PHC3, PHLDA3, PI16, PIGL, PJA2, PLA2G12A, PLA2G15, PLA2R1, PLCE1, PLD1, PLD4, PLEKHA2, PLOD1, PNKD, PNPO, POFUT2, POLD4, PP2D1, PPFIBP2, PPIC, PPL, PPM1H, PPP1R14A, PPP1R9B, PPP3CC, PRICKLE2, PRKAR2A, PRMT7, PRPF18, PRRC1, PTGES, PTH1R, PTPRM, PTPRU, QSOX1, RAB11FIP5, RAB18, RAB2A, RAB2B, RAB33B, RAB43, RAB5A, RAB6A, RAB6C, RARS2, RASSF4, RASSF9, RBMS3, REEP5, RER1, RFK, RIN2, RINT1, RLIM, RNASE4, RNF13, RNF14, RNF170, RNF6, RPS6KC1, RRAD, RRAGA, RRAGC, RTCA, RUVBL1, SAMD12, SAMD8, SAR1A, SCG2, SCN2B, SCPEP1, SDCBP, SEC13, SEC16B, SEC22B, SEC23A, SEC24D, SEC31A, SEC61A1, SEC62, SEL1L, SELENOP, SERF2, SERINC1, SERINC4, SGCA, SGMS2, SGTB, SH3BP5, SIK1, SIKE1, SIPA1L2, SIRT7, SKAP2, SLC13A5, SLC15A1, SLC24A1, SLC25A16, SLC25A18, SLC25A20, SLC25A48, SLC30A5, SLC34A3, SLC35A2, SLC35A3, SLC38A10, SLC38A6, SLC39A13, SLC39A7, SLC39A9, SLC3A2, SLC50A1, SLC66A3, SLC67A1, SLFN5, SMCO3, SMIM14, SMYD3, SNTA1, SNTB1, SNX19, SNX2, SNX24, SNX25, SOST, SOWAHB, SPARC, SPART, SPATA1, SPATA32, SPATA6L, SPINT1, SPOCD1, SPOPL, SPRYD7, SPTY2D1, SQSTM1, SRP19, SRP54, SSC5D, SSR1, ST3GAL5, ST7, STAM2, STAT2, STEAP3, STIM1, STN1, SULT1C2, SUMF2, SUPT20H, SYNE1, SYNE3, TAF13, TAX1BP1, TBC1D19, TBC1D2, TBC1D2B, TBCEL, TBL2, TCAF2, TCTA, TEC, TENT5C, TGFB1, TGFB3, TGOLN2, TICAM2, TIMP2, TK2, TLCD2, TM9SF2, TM9SF3, TMC3, TMED3, TMED7, TMED7-TICAM2, TMED9, TMEM102, TMEM106A, TMEM144, TMEM167B, TMEM182, TMEM186, TMEM190, TMEM208, TMEM242, TMEM263, TMEM267, TMEM39A, TMEM63A, TMEM64, TMEM79, TMEM9B, TMF1, TNFSF9, TOM1L2, TPD52L1, TPRG1L, TPST2, TRADD, TRAK2, TRAPPC3, TRIM47, TRIM56, TRIM73, TRIM74, TRPC4AP, TSG101, TSPAN10, TSPAN9, TTC13, UBE2E2, UBE2H, UBE2Z, UEVLD, UFM1, UFSP1, UROS, USO1, USP32, VIPAS39, VKORC1, VPS26C, VPS41, VSIR, WARS1, WBP1L, WDR25, WDR31, WIPI1, XIAP, XPNPEP1, XYLT2, YIPF5, YIPF6, YKT6, YY2, ZC3H12A, ZCCHC7, ZCWPW2, ZMYM6, ZNF18, ZNF622, ZNF674, ZNF706, ZNF791

Column: mmc7.xlsx-Tab_a-turquoise
Caption: are enriched in DEGs for MONs versus ORGs at one or more time points (**Table S6**)  Table S6. WGCNA Analysis in MON and ORG Samples at TD2, TD11, and TD31
Genes (1336): A2M, AACS, AADAT, AASS, ABCC4, ABCE1, ABCF1, ABCG2, ABL2, ABRACL, ACADM, ACAT2, ACLY, ACOT7, ACSL5, ACTL6A, ADAMTS19, ADAMTS7, ADAT2, ADCY3, ADH5, ADPRH, ADRA1D, ADRA2B, AFG2A, AGK, AGMAT, AGO2, AGRN, AIDA, AIF1L, AIRIM, AKR1B1, ALDH16A1, ALG6, ALG8, ALKAL2, ALPK3, ALPL, ALYREF, AMD1, AMMECR1L, ANAPC1, ANAPC7, ANGPT2, ANKRD18B, ANKRD40, ANKS6, ANLN, ANO7, ANP32E, AP1M2, AP3M1, AP5M1, APAF1, API5, APLF, APLN, APOLD1, AQR, ARAP3, ARHGAP11A, ARHGAP11B, ARHGAP17, ARHGAP21, ARHGAP22, ARHGAP45, ARHGEF39, ARID3B, ARIH2, ARL6IP1, ARL6IP6, ARMC6, ARPP19, ARSL, ASAP1, ASB18, ASF1B, ASPM, ATAD2, ATAD5, ATIC, ATMIN, ATP13A3, ATP1B3, ATRIP, ATRX, AURKA, AURKB, AVEN, B3GALNT2, B4GALT2, BABAM1, BAG1, BAG4, BARD1, BARX1, BAZ1A, BAZ1B, BCAR3, BCL2L12, BIRC5, BLM, BORA, BRCA1, BRCA2, BRCC3, BRD8, BRD9, BRIP1, BRIX1, BTF3, BUB1, BUB1B, BUB3, BYSL, BZW2, C16orf54, C18orf54, C1QBP, C1orf35, C21orf58, C2orf15, C3orf38, C3orf49, C4orf46, C6orf141, C8orf58, C9orf40, CA14, CACYBP, CAD, CALM3, CAMK1, CAND1, CAPN6, CASP2, CASP8AP2, CAVIN4, CBL, CBX1, CC2D2B, CCAR1, CCDC137, CCDC144A, CCDC150, CCDC77, CCHCR1, CCM2, CCNA2, CCNB1, CCNB1IP1, CCNB2, CCNE1, CCNF, CCNG1, CCNJ, CCNYL1, CD34, CD99, CDC20, CDC25A, CDC25C, CDC45, CDC5L, CDC6, CDC7, CDCA2, CDCA3, CDCA4, CDCA5, CDCA7, CDCA8, CDH5, CDIP1, CDK1, CDK2, CDK5RAP2, CDKN3, CDT1, CENATAC, CENPE, CENPF, CENPH, CENPI, CENPK, CENPL, CENPM, CENPN, CENPO, CENPQ, CENPU, CENPW, CEP128, CEP135, CEP152, CEP192, CEP295, CEP55, CEP78, CEP85, CEP89, CFL1, CHAC2, CHAF1A, CHAF1B, CHD1L, CHDH, CHEK1, CHEK2, CHN1, CHRM5, CHTF18, CIB2, CIP2A, CIT, CKAP2, CKAP2L, CKAP5, CKS1B, CKS2, CLEC19A, CLEC2D, CLEC2L, CLIC1, CLN6, CLSPN, CMC2, CNBP, CNDP2, CNKSR2, CNOT1, CNOT6, CNOT7, CNOT9, COA1, COA6, COL24A1, COL25A1, COL2A1, COMMD4, COPS3, COQ3, CPAP, CPNE4, CPSF2, CPSF3, CRACR2A, CRYBG2, CSDC2, CSE1L, CSNK2A2, CSRP2, CSTF2, CTDSP1, CTDSPL, CTNNAL1, CTNNBIP1, CTPS1, CUL1, CWC27, CYB5B, CYFIP1, CYP1A1, CYYR1, DAPK2, DARS2, DAXX, DAZAP1, DBF4, DBF4B, DBI, DCAF12, DCK, DCLRE1A, DCLRE1B, DCTPP1, DCUN1D4, DDB2, DDI2, DDIAS, DDX10, DDX11, DDX20, DDX31, DDX3X, DDX46, DEK, DEPDC1, DEPDC1B, DERA, DESI2, DHCR7, DHFR, DHTKD1, DHX15, DHX33, DIAPH1, DIAPH3, DIMT1, DIO2, DIS3L, DKC1, DKK1, DLGAP5, DLST, DLX3, DLX5, DLX6, DMC1, DMRTA1, DNA2, DNAJC11, DNAJC8, DNAJC9, DNMBP, DNMT1, DR1, DSCC1, DSN1, DTL, DTYMK, DVL2, E2F1, E2F2, E2F3, E2F5, E2F7, E2F8, EBP, ECT2, EDARADD, EEF1D, EEIG2, EFTUD2, EGF, EIF3C, EIF3CL, EIF4A3, EIF4E, EIF4EBP2, EIF4H, ELAC2, ELAVL1, ELOVL5, ELOVL6, EME1, EML4, ENO1, ENOSF1, ENPP1, ENTPD1, ENTR1, ENY2, EPB41L2, ERBB3, ERCC6L, ERRFI1, ESCO2, ESPL1, ESYT1, ETV4, EXO1, EXOC6B, EXOG, EXOSC10, EXOSC2, EXOSC8, EXOSC9, EXTL2, EYA3, EZH2, FAAP24, FADS1, FADS2, FAM111B, FAM133B, FAM149B1, FAM171A1, FANCA, FANCB, FANCD2, FANCD2OS, FANCE, FANCG, FANCI, FANCL, FANCM, FASN, FASTKD4, FAT3, FBL, FBLN7, FBXO11, FBXO45, FBXO46, FBXO5, FDFT1, FDPS, FEN1, FGF8, FGFBP3, FGFR4, FHL1, FIGN, FIRRM, FKBP3, FKBP5, FLOT2, FLT4, FLVCR2, FNDC7, FOXE3, FOXM1, FRMD4A, FSCN1, FST, FUNDC2, G3BP1, GART, GAS2L3, GBX2, GCFC2, GDI2, GEMIN4, GEMIN5, GEN1, GGCT, GINS1, GINS2, GINS3, GINS4, GIPC3, GJC1, GLI2, GLMN, GLOD4, GLP1R, GLRX5, GLUD1, GMFB, GMNN, GMPS, GNPAT, GOT2, GPATCH4, GPC3, GPD2, GPN3, GPR3, GPSM3, GRB10, GRHPR, GRIA1, GRWD1, GSTCD, GTF3A, GTF3C4, GTF3C5, GTF3C6, GTPBP6, GTSE1, GUCD1, H2AC20, H2AX, H2AZ1, H2BC9, HADH, HASPIN, HAT1, HAUS1, HAUS2, HAUS6, HAUS7, HAUS8, HBS1L, HCAR1, HDAC1, HDAC2, HEATR1, HEATR6, HELLS, HHIP, HJURP, HMBS, HMCES, HMGA1, HMGA2, HMGB1, HMGB2, HMGCR, HMGCS1, HMGXB4, HMMR, HNMT, HNRNPA1L2, HNRNPA2B1, HNRNPAB, HNRNPD, HNRNPH1, HNRNPM, HNRNPU, HOMER1, HP1BP3, HRAS, HRH2, HROB, HSD17B10, HSP90B1, HSPA14, HYCC1, ICE1, IDH1, IDH2, IGF2BP1, IGF2BP2, IGF2BP3, IL17RD, ILF2, IMMT, IMP3, IMPA2, INAVA, INCENP, INTS12, INTS2, INTS7, INTS9, IPO5, IPO9, IQCB1, IQGAP3, ISOC1, ITGAE, ITPRIPL1, ITSN1, JAM3, JOSD1, JPT1, KARS1, KCNE5, KCNK5, KCTD3, KCTD9, KIAA0586, KIAA1191, KIF11, KIF14, KIF15, KIF18A, KIF18B, KIF20A, KIF20B, KIF22, KIF23, KIF24, KIF2A, KIF2C, KIF4A, KIF4B, KIFC1, KLHL8, KLRG2, KNL1, KNOP1, KNSTRN, KNTC1, KPNA2, KPNB1, KRAS, KYAT3, L1TD1, L2HGDH, LAPTM5, LARS2, LBR, LCOR, LCORL, LCTL, LDHB, LETM1, LGALS8, LIG1, LIN28A, LIN28B, LIN9, LIPG, LIPI, LMNB1, LMNB2, LPIN1, LRR1, LRRC17, LRRC3B, LRRC8A, LSM3, LSM4, LSM5, LSM6, LSS, LTBP1, LYAR, LYPLA1, MAD2L1, MALSU1, MAP3K1, MAP4K4, MAP7D2, MAPRE1, MARS2, MASTL, MCAM, MCCC2, MCM10, MCM2, MCM3, MCM4, MCM5, MCM6, MCM7, MCM8, MCM9, MCMBP, MCPH1, MCUR1, MDFI, MDK, MED1, MED22, MEIOC, MELK, MESD, METAP1, METAP1D, METTL13, MEX3C, MFHAS1, MGA, MGME1, MICAL3, MID1, MIS18A, MIS18BP1, MIX23, MKI67, MKKS, MMS22L, MN1, MND1, MPHOSPH6, MRE11, MRM2, MRPL1, MRPL11, MRPL15, MRPL19, MRPL30, MRPL35, MRPL42, MRPL45, MRPL9, MRPS16, MRPS17, MRPS27, MRTO4, MSANTD3, MSH2, MSH3, MSH6, MSRB1, MTCP1, MTERF3, MTFP1, MTFR1, MTFR2, MTHFD1, MTMR10, MTX3, MUC3A, MYBL1, MYBL2, MYH10, MYH11, MYLK, MYLK2, MYO9B, MZT1, NAA38, NAA50, NAALAD2, NAE1, NAGPA, NANOG, NASP, NAV1, NCAPD2, NCAPD3, NCAPG, NCAPG2, NCAPH, NCBP1, NDC1, NDC80, NDE1, NDEL1, NDUFAF7, NEDD1, NEIL3, NEK2, NELFCD, NEMP1, NEMP2, NES, NET1, NETO2, NFATC2IP, NFATC3, NHEJ1, NHP2, NID1, NIF3L1, NIFK, NKRF, NKX2-5, NLGN4Y, NME1, NME4, NMT2, NOD1, NOL11, NONO, NOP56, NOP58, NOP9, NOS2, NOSTRIN, NPC1, NPM1, NPTX2, NR2C2AP, NR6A1, NRGN, NRROS, NSDHL, NT5DC4, NTAQ1, NTHL1, NTN4, NTRK3, NUAK1, NUCKS1, NUCLEOLIN, NUDCD1, NUDT1, NUDT15, NUF2, NUFIP1, NUP107, NUP153, NUP155, NUP160, NUP188, NUP205, NUP35, NUP43, NUP50, NUP54, NUP85, NUP88, NUP98, NUSAP1, NXN, NXPH2, OAS3, OBI1, OCSTAMP, OIP5, OLA1, OLFML2B, OPLAH, ORC1, ORC2, ORC6, OSBPL11, OSBPL8, OTULIN, OVOL2, PADI3, PAFAH1B2, PAICS, PAK1IP1, PAK2, PAK4, PALB2, PALD1, PALM3, PANK1, PAPOLA, PAQR9, PARD6G, PARP1, PARP4, PARPBP, PAX5, PAX8, PAXIP1, PBK, PCGF6, PCLAF, PCNA, PCNT, PDAP1, PDCD5, PDCL3, PDE6D, PDS5A, PDSS1, PELI1, PFAS, PGAP2, PGD, PGM2, PHACTR4, PHF13, PHF19, PHF20, PHF5A, PHGDH, PHLDB1, PHYKPL, PIF1, PIMREG, PIN1, PINX1, PITPNB, PKD2, PKMYT1, PKN3, PKP4, PLA2G3, PLAC8L1, PLCB3, PLD2, PLEKHA8, PLEKHG2, PLEKHO2, PLIN2, PLK1, PLK4, PLRG1, PNN, PNRC2, POC1A, PODXL, POLA1, POLA2, POLD1, POLD3, POLE2, POLG, POLQ, POLR1A, POLR1B, POLR1E, POLR2D, POLR3K, POP1, POPDC1, POU2F1, PPAT, PPIA, PPIAL4A, PPIAL4C, PPIAL4D, PPIF, PPM1G, PPP1CA, PPP1CC, PPP1R12A, PPP1R14B, PPP2CA, PPP2R5D, PPP2R5E, PPP4R1, PPP6R3, PPT1, PRC1, PREX2, PRIM1, PRIM2, PRKD3, PRKDC, PRKX, PRMT1, PRMT3, PRORP, PRPS2, PRR11, PRRC2C, PRTFDC1, PRTG, PSMA8, PSMC3IP, PSMD11, PSRC1, PTBP1, PTCD3, PTGIS, PTPN13, PTTG1, PTTG2, PTX3, PUDP, PUS1, PUS7, PWP2, QKI, QSER1, RAB15, RAB8A, RAC3, RACGAP1, RAD1, RAD18, RAD21, RAD23B, RAD51, RAD51AP1, RAD51C, RAD54B, RAD54L, RANBP1, RANGAP1, RASA2, RASIP1, RASL12, RAVER2, RBBP9, RBL1, RBM17, RBM26, RCC1, RCC2, RCSD1, RDM1, RECQL4, REEP4, RELT, RFC1, RFC2, RFC3, RFC4, RFWD3, RFX7, RFXAP, RGS20, RHEBL1, RHOB, RIC8B, RIF1, RIOK1, RMI1, RMI2, RNASEH2A, RNASEH2B, RNF125, RNF145, RNF152, RNF168, RNF180, RNF26, ROCK2, RPA1, RPA2, RPA3, RPF1, RPIA, RPL39L, RPN2, RPP30, RPS6KA1, RPS6KA3, RPSA, RPUSD4, RRAS2, RRM1, RRM2, RRP1, RRP15, RTF1, RTKN2, RTTN, RUMY1, RUMY2, RUMY3, RUMY4, RYR3, SAAL1, SAC3D1, SACK1D, SACK1H, SAE1, SALL4, SASS6, SBSPON, SCARA3, SCD, SCLY, SCML2, SCUBE1, SDC1, SEH1L, SEMA3A, SEMA7A, SEPHS1, SERBP1, SET, SETMAR, SF3A3, SFRP2, SFT2D2, SGO1, SGO2, SH3GL3, SH3TC2, SHC3, SHCBP1, SHISAL2B, SHKBP1, SHMT1, SIGLEC10, SIM1, SIMC1, SIPA1L1, SKA1, SKA2, SKA3, SKIDA1, SKP2, SLBP, SLC14A2, SLC15A5, SLC19A3, SLC23A3, SLC25A15, SLC25A3, SLC25A33, SLC25A37, SLC25A40, SLC25A6, SLC29A2, SLC2A1, SLC35A4, SLC38A2, SLC43A3, SLC45A3, SLC68A1, SLC6A6, SLC7A10, SLC7A3, SLCO4C1, SLF2, SLTM, SLX9, SMARCAL1, SMARCC1, SMC1A, SMC2, SMC3, SMC4, SMC6, SMG1, SMS, SMYD4, SNRNP25, SNRNP40, SNRNP48, SNRPA, SNRPB, SNRPD1, SNRPD3, SNRPE, SNRPF, SNX12, SNX32, SNX6, SORD, SPAG5, SPATA21, SPATC1L, SPC24, SPC25, SPDL1, SPDYE1, SPDYE2, SPECC1, SPHK1, SPIDR, SPON1, SPSB4, SQLE, SRBD1, SRPK1, SRRM1, SRSF1, SRSF7, SS18L2, SSRP1, SSUH2, ST6GAL1, STARD7, STAT5B, STEAP1, STIL, STIP1, STK17A, STK24, STK25, STK4, STT3B, SUPT16H, SUV39H1, SUV39H2, SYNCRIP, SZRD1, TACC3, TAF15, TAF1A, TAF2, TAF3, TAF5, TAF5L, TAF7L, TANGO6, TARDBP, TBC1D1, TBC1D31, TBC1D4, TBL1Y, TBPL1, TCF15, TCF19, TCOF1, TDG, TDP1, TEDC2, TEK, TENT5B, TERF1, TERT, TEX10, TFAM, TFDP1, TGS1, THAP3, THEMIS2, THG1L, THOC2, THOC7, THOP1, THY1, TIAL1, TICRR, TIMCC, TIMM10, TIMM13, TIPIN, TJP2, TK1, TLE4, TLL2, TLNRD1, TM6SF2, TMA16, TMC7, TMCO6, TMEFF2, TMEM123, TMEM131L, TMEM154, TMEM237, TMEM69, TMEM74, TMEM97, TMPO, TMSB15A, TMT1B, TMX1, TNFAIP2, TNPO3, TOMM22, TOMM34, TONSL, TOP1, TOP2A, TOP3A, TOPBP1, TOX3, TPR, TPX2, TRAF2, TRAF6, TRAIP, TRDMT1, TREX2, TRIM24, TRIM34, TRIM45, TRIM59, TRIM6, TRIM6-TRIM34, TRIM71, TRIP13, TRMT6, TROAP, TSEN54, TSPAN18, TSR1, TTF1, TTF2, TTI1, TTK, TTL, TUBA1B, TUBB, TUBB2A, TUBB4B, TUFM, TYMS, U2AF1, U2SURP, UBE2C, UBE2E1, UBE2F, UBE2G2, UBE2K, UBE2NL, UBE2S, UBE2T, UBE2V2, UBE4B, UBR7, UCHL5, UCK2, UCP2, UCP3, UGGT1, UHRF1, UHRF2, UMPS, UNKL, UQCRC1, URB2, USHBP1, USP1, USP28, USP3, USP37, USP44, UTP11, UTP20, UTP4, VAPB, VEPH1, VRK1, VRTN, VSIG2, VWCE, WDHD1, WDR4, WDR62, WDR75, WDR76, WEE1, WNT3A, XKR5, XPO5, XRCC2, XRCC3, XRCC5, XRCC6, XRN2, XTBD1, XYLB, YARS2, YEATS2, YWHAE, YWHAH, ZBTB2, ZC3H7A, ZC3HC1, ZCCHC10, ZDHHC13, ZDHHC18, ZDHHC19, ZEB2, ZGRF1, ZMYM1, ZMYND19, ZMYND8, ZNF100, ZNF107, ZNF121, ZNF124, ZNF207, ZNF215, ZNF280C, ZNF367, ZNF37A, ZNF407, ZNF43, ZNF430, ZNF462, ZNF473, ZNF480, ZNF486, ZNF507, ZNF519, ZNF567, ZNF608, ZNF670, ZNF680, ZNF69, ZNF695, ZNF714, ZNF724, ZNF726, ZNF730, ZNF732, ZNF813, ZNF845, ZNF85, ZNF93, ZW10, ZWILCH, ZWINT

Column: mmc7.xlsx-Tab_a-black
Caption: are enriched in DEGs for MONs versus ORGs at one or more time points (**Table S6**)  Table S6. WGCNA Analysis in MON and ORG Samples at TD2, TD11, and TD31
Genes (625): ABCA10, ABCA8, ABCD4, ACAD8, ACAP3, ACOXL, ACTR5, ADAM8, ADAMTS10, ADCY10, ADGRB3, ADORA2A, AGGF1, AGTPBP1, AK3, AKAP7, AKR7A3, ALDH8A1, AMACR, AMER2, AMY1A, AMY2A, AMY2B, ANGPTL1, ANK2, ANKAR, ANKRD12, ANKRD36, ANKRD44, ANKRD46, ANKRD49, ANKS1A, ANO8, ANO9, ANXA9, ARB2A, ARG1, ARHGEF10L, ARL13A, ARMC8, ARMCX4, ARMH1, ARRDC3, ARSD, ARTN, ASB7, ASPA, ASPHD2, ATG16L2, ATG4B, ATG7, ATM, AUH, AVPR1A, AZI2, B3GALT4, BAZ2B, BBIP1, BCAS1, BCAS3, BCL2L15, BCLAF3, BDH2, BEAN1, BICRAL, BKGD, BLTP1, BNIP3L, BRWD1, BTBD8, BTN3A3, BTRC, C11orf65, C15orf40, C16orf86, C1QTNF3, C1orf56, C2CD4C, C6orf120, C9orf72, CACNA2D3, CACNB2, CACNG6, CAMTA1, CARTPT, CASP9, CATSPER3, CATSPERE, CBLB, CBX8, CCDC102B, CCDC112, CCDC141, CCDC174, CCDC175, CCNC, CCNDBP1, CCNL1, CD160, CD47, CDH12, CDK19, CDK3, CDKL5, CDS2, CELA2B, CEMIP, CEP290, CEP70, CES3, CGRRF1, CHD3, CHKB, CIRBP, CLASP2, CLCNKB, CLK1, CLK4, CMC1, CMTR1, COA5, COL28A1, COL6A6, COL7A1, COL9A2, COLGALT2, COMMD3, COPG2, CORIN, COX20, CPLANE1, CPT1B, CRACD, CRB1, CREB3L4, CRYBG3, CRYM, CSMD1, CSRNP3, CTNNA2, CTNNA3, CTSS, CUL4B, CUL9, CXCL13, CYB5D2, CYP39A1, CYP4X1, DACH2, DBH, DCST2, DDHD2, DGKB, DLGAP1, DMXL2, DNAAF9, DNAH14, DOCK3, DPH5, DRGX, DSCAM, EBF1, EFCAB7, EFNA1, ELAPOR2, ELF2, ELMOD3, ENTPD8, EPG5, ESPNL, ESRRG, EXD3, EXOC1, EYA4, FAAH, FAAH2, FAHD2A, FAHD2B, FAIM, FAM133A, FAM184B, FAM219B, FAN1, FBP2, FBXL20, FBXO16, FBXO4, FBXO42, FBXW4, FCHO2, FNDC11, FNDC3A, FOXN3, FOXO3, FOXO4, FREM3, FSIP2, FXYD2, GABRB2, GARNL3, GAS1, GAS2, GATA5, GCA, GCKR, GDAP1, GDF7, GFOD2, GIN1, GLYCTK, GNMT, GOLGA6L9, GPCPD1, GPR137C, GPR143, GPRASP2, GPRASP3, GRIA3, GRK3, GSAP, GSDMB, GSK3B, GSTA4, GTF2IRD2, GTF2IRD2B, GUCY1B1, H2BC21, H3-3B, H4C14, H4C15, H6PD, HDAC6, HECA, HERC1, HES4, HEXD, HSBP1, HSD17B13, HSDL1, ID4, IDNK, IFI16, IFIT5, IFNAR2, IFT140, IGDCC4, IKZF5, IL7, ILKAP, INKA1, INTU, IPMK, IQCK, ISCA1, ITGA2, ITGA2B, ITGB1BP1, ITGBL1, ITPRID2, JMJD7-PLA2G4B, KBTBD6, KBTBD7, KCNJ12, KCNK9, KCNMB3, KDM3A, KDM4B, KHDC1, KHDC1L, KHDRBS2, KHNYN, KIDINS220, KIT, KLHDC1, KLHL11, KLHL15, KLRD1, KPTN, KRABD2, L3MBTL1, LCOR, LDB2, LGALS4, LMBR1L, LMNTD2, LRRC39, LRRC49, LRRC7, LTC4S, LTN1, LUC7L3, LYRM2, MAGEC3, MAGED4, MAGED4B, MAGEE1, MAMLD1, MAP2K4, MAP2K6, MBOAT2, MCF2L2, MDGA1, MEI1, METTL6, MFSD6, MGAT3, MIB1, MICAL1, MICU3, MIGA2, MINAR1, MKRN1, MKS1, MLANA, MMP9, MRPS14, MRPS26, MSANTD4, MSC, MST1R, MSTN, MTHFSD, MXD4, MYNN, NARF, NBEA, NBPF3, NBPF9, NCALD, NDUFA13, NDUFAF5, NDUFB2, NDUFS3, NEU3, NFATC4, NIPSNAP3B, NKAIN2, NKAIN3, NKX6-2, NLRP14, NNT, NOVA1, NPEPL1, NR1I3, NUMA1, NXPH1, OCA2, OCLN, ONECUT2, ORMDL3, PAAF1, PABPC5, PACS2, PAFAH1B1, PAK3, PAM, PBX4, PCCA, PCCB, PCDH17, PCDHB7, PCMTD2, PCNX4, PDE10A, PDE5A, PDRG1, PDZD2, PEX1, PEX11G, PFKFB1, PFKFB4, PFKL, PHF20L1, PHF7, PHKA2, PIGC, PIGY, PIK3R1, PILRA, PIP4K2B, PITPNC1, PKD1L3, PLA2G4B, PLAG1, PLCB4, PLCD1, PLEKHA1, PLEKHG5, PNMA3, PNMA6A, PODN, POMT1, PON1, POT1, POU2AF3, PPIL3, PPIP5K2, PPM1A, PPP1R14C, PPP1R1C, PPP1R9A, PPP6R2, PRELP, PRG4, PRKCB, PRKD1, PROCA1, PRPF6, PRSS37, PSME1, PSTK, PTPN4, PUS7L, RAB27B, RAB40B, RAB9B, RABEP1, RANBP6, RAPGEF4, RAPGEF5, RAPGEF6, RASA1, RASGRP4, RASSF7, RBM11, RBM39, RBM4B, RCHY1, RCOR3, RFPL3, RGS7, RHD, RIMS1, RIPOR3, RLF, RNF146, RNPC3, ROPN1B, RPL3, RPRD1A, RPS6KA5, RPS6KA6, RUFY3, RUNX3, SAPCD1, SARDH, SCAI, SCAPER, SCN3A, SCT, SDC3, SECISBP2, SEMA6C, SEMA6D, SENP7, SERPINE3, SGSM2, SIRT5, SKAP1, SLC12A8, SLC25A27, SLC25A34, SLC25A36, SLC25A53, SLC30A10, SLC35D1, SLC35E2B, SLC52A1, SLC5A7, SLC9B2, SMDT1, SNRK, SNX10, SNX14, SNX29, SPAST, SPATA24, SPDEF, SPG11, SRSF5, SS18L1, SSH2, SSTR5, STAC3, STAG3, STARD5, STK31, STX17, STXBP5, SULT4A1, SV2A, SYCE2, TAF7, TARBP1, TBC1D26, TDRD3, TDRP, TECPR1, TECTA, TEN1, TEP1, TF, THBS4, THNSL2, THSD1, TLK2, TM2D3, TMC2, TMEM132B, TMEM150C, TMEM161B, TMEM220, TMEM81, TMOD4, TMPRSS9, TNFRSF25, TNKS, TOMM20L, TOMM40L, TPGS1, TPO, TRAF3IP2, TRAK1, TRAPPC6A, TRIM21, TRIM29, TRIM36, TRMT10B, TRMT13, TRPC1, TRPM1, TSC22D1, TTBK2, TTC32, TUBGCP4, TUBGCP6, TUG1, TXK, UBA5, UBN2, UBXN1, UCN, UFSP2, UPB1, UQCC1, USH2A, USP20, USP50, VARS2, VIPR2, VPS50, VWC2, VWDE, VXN, WASHC1, WDR20, WDR70, ZBTB3, ZBTB37, ZBTB46, ZBTB5, ZBTB8B, ZC2HC1A, ZC3H12C, ZDHHC2, ZDHHC4, ZFAND6, ZFP14, ZFP2, ZFP30, ZFP37, ZFP62, ZFP69, ZGLP1, ZHX1, ZKSCAN1, ZMAT1, ZMYM2, ZNF12, ZNF148, ZNF154, ZNF182, ZNF20, ZNF211, ZNF223, ZNF224, ZNF23, ZNF251, ZNF285, ZNF30, ZNF302, ZNF32, ZNF322, ZNF334, ZNF350, ZNF383, ZNF410, ZNF417, ZNF419, ZNF420, ZNF451, ZNF491, ZNF517, ZNF527, ZNF546, ZNF555, ZNF582, ZNF583, ZNF615, ZNF654, ZNF704, ZNF713, ZNF750, ZNF75D, ZNF766, ZNF780B, ZNF785, ZNF792, ZNF793, ZNF816-ZNF321P, ZNF844, ZNF862, ZSCAN30, ZSCAN31, ZSWIM7

Column: mmc7.xlsx-Tab_a-cyan
Caption: are enriched in DEGs for MONs versus ORGs at one or more time points (**Table S6**)  Table S6. WGCNA Analysis in MON and ORG Samples at TD2, TD11, and TD31
Genes (327): AAMDC, AAMP, AARSD1, ABCB10, ABHD13, ABO, ACAA1, ACOT1, ADAM10, ADAM33, ADAMTS6, ADSS2, ANKRD26, ANKRD30BL, ANKRD50, APTX, ARFGEF1, ARHGEF35, ARLN, ARMH4, ART5, ATG12, ATG4C, ATG5, ATP10D, ATP11B, ATP2C1, ATP5F1A, ATR, BACC1, BCHE, BCL2L2, BIRC2, BLOC1S4, BMP5, BMPER, BOD1L1, C11orf58, C19orf12, C21orf91, C9orf85, CALCRL, CAMSAP2, CASP3, CC2D2B, CCBE1, CCDC122, CCDC28A, CCDC3, CCDC82, CD46, CDC16, CDH10, CDH17, CDK5RAP1, CDON, CEP250, CEP44, CEPT1, CETN3, CFAP20DC, CFDP1, CFLAR, CHD9, CNPY4, COL23A1, COMMD8, COP1, COPS2, COPS4, COPS5, CPD, CRELD2, CREM, CRNKL1, CRYZ, CSGALNACT2, CTHRC1, CTSF, CTSK, CTSO, CYP4Z1, DCBLD1, DCUN1D1, DDX50, DECR1, DHRS11, DLG2, DNAJB14, DONSON, DYNC1LI2, DYNLT1, ECHDC3, EDNRA, EEF1AKMT2, EID1, ELAVL2, EMILIN1, ENPEP, ERVH48-1, ESD, EXT2, F11R, FAM199X, FASTKD2, FBH1, FBLN2, FBXO43, FBXW7, FDX1, FER, FIS1, FNTB, FOCAD, FOXI2, FRZB, FXR1, FYTTD1, GCNA, GGNBP2, GMPR2, GNB4, GOPC, GPALPP1, GRAMD1C, GRK5, GSKIP, GTF3C3, HACD4, HAVCR1, HAVCR2, HEATR5B, HENMT1, HEPHL1, HERC4, HFM1, HLA-A, HLA-DOA, HMGN4, HNRNPH2, HSD17B11, IGBP1, INTS4, IREB2, ITGA4, ITGA8, ITGA9, ITPR2, ITPRIPL2, KIF25, KLHL7, KLHL9, KRCC1, LAMTOR4, LANCL1, LNPEP, LOXL4, LRRC69, LSM1, LTB4R, MAN1A2, MCC, MCTS1, MDGA2, MED7, MFN1, MINDY3, MOCS2, MORC3, MPHOSPH10, MPHOSPH8, MRFAP1L1, MRPS23, MTFMT, MTX2, MYO9A, NAA30, NBPF10, NBPF14, NBPF15, NBPF20, NCBP2, NEIL2, NEMF, NINL, NIPSNAP2, NIPSNAP3A, NMNAT1, NSMCE1, NSRP1, NUDT16L1, NUDT19, OPA1, ORC5, OSMR, OTUD3, OTUD7B, PAQR3, PAQR8, PCYOX1L, PDCD6, PDE3A, PDE8B, PGGT1B, PHF11, PHKB, PIEZO2, PIGN, PMVK, POFUT4, POLG2, PPP2R3B, PPP2R5C, PRKAR1A, PRR14L, PSMD10, PSMD5, PTPDC1, PTS, QRSL1, R3HCC1L, RAB11A, RAB27A, RAMAC, RAP2C, RB1CC1, RBIS, RBM45, RBMX2, RFTN2, RICTOR, RIOK2, RIPK1, RNF7, RWDD2B, SACM1L, SCCPDH, SEPSECS, SERPINB1, SF3B1, SHC4, SKIC3, SKP1, SLC22A3, SLC30A9, SLC35A1, SLC36A4, SLCO5A1, SMARCA1, SMG8, SNAPC3, SNX4, SOCS5, SPCS3, SPIN2A, SPIN2B, SPTLC1, SRRD, ST6GALNAC3, STARD8, STX16, STX7, SUCLA2, SURF6, SYF2, SYNJ2BP, SYNRG, TAF11, TBC1D12, TBL1X, TBL1XR1, TBX10, TBX19, TFPI, TLCD5, TMBIM4, TMEM126A, TMEM14A, TMEM165, TMEM167A, TMEM87B, TNNI3K, TRAF5, TRNT1, TRPA1, TRUB1, TSNAX, TSPYL5, TSTD1, TTC33, TXNRD3, UBA6, UBE2A, UBE2W, UBXN7, UGGT2, UNC45A, UNC45B, UNC5D, USP48, UTP6, VASH1, VILL, VPS54, VTA1, WARS2, WDFY3, WDR11, WDR89, XPO1, XRCC4, YPEL5, ZDHHC7, ZNF146, ZNF248, ZNF277, ZNF426, ZNF432, ZNF440, ZNF514, ZNF565, ZNF624, ZNF789, ZNG1A, ZNG1E, ZNG1F, ZNHIT3

Column: mmc7.xlsx-Tab_a-darkgreen
Caption: are enriched in DEGs for MONs versus ORGs at one or more time points (**Table S6**)  Table S6. WGCNA Analysis in MON and ORG Samples at TD2, TD11, and TD31
Genes (154): ADA, ANXA6, AP1S1, APLP2, ARCN1, ARHGEF1, ARK2N, ARRB1, ATL3, ATP7A, BDNF, BMAL1, BPGM, BST1, BTG2, CA12, CALU, CAMK2D, CCSER2, CD274, CDC50A, CDKN1A, CDR2, CGNL1, CHMP1B, CLIC6, CLN8, CMKLR1, CNIH1, COL5A1, COL9A3, CTH, DEGS1, DIS3, DNAJC1, DPP8, DSEL, DSG2, EDA2R, EHD3, ENPP2, ERMP1, EXOC2, FAM114A1, FAM241A, FGF1, FKBP14, GNAI1, GPX8, GUCY1A2, HABP4, HEXB, HTR1B, ICAM1, INF2, KCNMA1, LAMB1, LMAN1, LRRFIP1, MAFG, MAML2, MBNL2, MICAL2, MOSPD1, MYDGF, MYO1E, NANS, NARS1, NCKAP1, NDFIP2, NFAT5, NFKB2, NGF, NIPAL2, NOMO1, NOMO2, NOMO3, NT5E, NUS1, NXPE3, OPTN, OSTF1, P3H1, PADI1, PCYT1A, PDE4D, PDIA5, PFKP, PGRMC2, PHLDA1, PIK3CB, PLAA, PLAC9, PLPP2, PMM2, POLH, POLR3D, POLR3G, PPP1R13L, PTPRE, PXDC1, PYCR1, RARS1, RELB, RFTN1, RGS9, RHOH, RHOQ, RRBP1, RRM2B, RUNX2, RYR2, SEC63, SERPINE2, SETD3, SHB, SIL1, SLC16A13, SLC17A5, SLC1A1, SLC25A30, SLC35G2, SNAPC1, SPTBN1, SRFBP1, STC1, STC2, SYN3, TACC1, TAF1D, TCIM, TICAM1, TIMM23B, TIMP3, TLCD4, TM4SF1, TMBIM1, TMEM41B, TNKS2, TNS1, TOR1AIP2, TRIM5, TSLIG3A, UGP2, UHMK1, USP53, VLDLR, XBP1, YME1L1, ZBTB25, ZHX3, ZNF185, ZNFX1, ZPR1

Column: mmc7.xlsx-Tab_a-darkgrey
Caption: are enriched in DEGs for MONs versus ORGs at one or more time points (**Table S6**)  Table S6. WGCNA Analysis in MON and ORG Samples at TD2, TD11, and TD31
Genes (131): ADAT1, ADH1A, ANAPC4, AP4E1, ARFIP1, ARID4B, ASL, ATP1A2, ATPSCKMT, BCCIP, BIN3, BMP2K, BPHL, C17orf75, CCDC138, CCDC15, CCDC160, CCDC50, CDKL3, CGGBP1, CHML, CHSY1, CLP1, CMYA5, COIL, CPS1, CRLF3, CYB5R4, DAPK1, DDX5, DMTF1, DRC11, DYNC2H1, E2F6, EDRF1, EED, ELAC1, EMC3, EPOP, ERCC3, ERICH1, FAM110D, FAM217A, FAM221A, FBXO28, FES, FKBPL, FRAS1, GMEB1, GSTZ1, GTF2H4, GTPBP8, HECTD1, HNRNPUL2, HOOK3, HSD17B4, MAEA, MCM3AP, METTL3, MFAP1, MSL3, MTERF1, MTG1, MTRF1, NBN, NDUFS2, NEK3, NPEPPS, NUDT13, NUP42, OPN3, PABPN1L, PARG, PGBD2, PKN2, PLPP1, PRP4K, PRSS3, RANBP2, RBM41, RCBTB1, RECK, RMP64, RNF20, RNF212B, RNF8, RSF1, SAP30BP, SCLT1, SENP6, SERAC1, SIRT1, SLC12A2, SLC25A29, SLC26A6, SLC5A9, SLC75A1, SLX4IP, SMU1, SMURF2, SNW1, SNX33, SON, SOX6, SREK1, SRSF11, STRN3, STXBP3, STXBP4, TASOR, TEFM, TNPO1, TPCN2, TRIT1, TRMT61B, TSLIG1, TTC21B, UBA3, UBE2E3, UBXN2A, VPS36, WAPL, WDR90, ZC3H11A, ZNF189, ZNF326, ZNF470, ZNF701, ZNF852, ZSCAN23, ZSWIM9

Column: mmc7.xlsx-Tab_a-darkmagenta
Caption: are enriched in DEGs for MONs versus ORGs at one or more time points (**Table S6**)  Table S6. WGCNA Analysis in MON and ORG Samples at TD2, TD11, and TD31
Genes (83): ADM2, ALDH1L2, ARHGEF10, ASNS, BEND6, C11orf24, CARD10, CARS1, CCND3, CHST12, CPM, CREB3L1, DDIT4L, DFFA, DUSP5, EARS2, EFEMP1, EHD2, EIF4EBP1, EPDR1, FMN1, GADD45A, GALNT17, GCLM, GDF15, GPX3, GSR, HAX1, IARS1, IFRD1, IGFBP4, INPP5D, IQCJ-SCHIP1, JDP2, KLF5, LARP1, LCAT, LIF, LIMCH1, LRRC58, MICA, MRPL24, MTHFD2, NFE2L2, NHERF2, NRL, PCK2, PIK3C2A, PLXND1, PMAIP1, PPP1R3B, PPP3R1, PRKCA, PRKCD, PROCR, PTRH2, PVR, QPCTL, RCAN1, RPF2, RUNX1, SCARB1, SDHA, SEL1L3, SFRP4, SLC12A4, SLC1A5, SLC39A14, SLC7A11, SLC7A5, SNRPN, STOM, SYNM, TLCD1, TMEM217, TNFRSF10B, TNFRSF21, TRIP10, TUFT1, UCHL1, VMP1, XPOT, YARS1

Column: mmc7.xlsx-Tab_a-darkolivegreen
Caption: are enriched in DEGs for MONs versus ORGs at one or more time points (**Table S6**)  Table S6. WGCNA Analysis in MON and ORG Samples at TD2, TD11, and TD31
Genes (84): ACACA, ACOT2, ACSM3, AGPAT5, ATP5PO, BEX3, BZW1, CAPZA1, CCDC34, CCT2, CCT8, CEP162, CEP57L1, CHCHD1, CNOT8, CNTLN, CSDE1, CSNK1G3, CTNNBL1, CUL5, DDX52, DYNC1I2, EIF3M, ERI2, ESF1, EXOC5, FAR1, FEZ2, FH, G2E3, GCDH, GLUD2, GNAI3, GRAP2, HAUS4, HIKESHI, IMPA1, IRAG1, ISM1, KPNA3, LARP7, LEO1, LRPPRC, LYVE1, METTL4, MRPL13, MRPL22, MRPS7, MRPS9, MTREX, NAP1L4, NUDCD2, NUP93, PDCD6IP, PFDN4, PHAX, PHTF1, PLEKHJ1, PRPF40A, PSMA2, PSMA4, PSMA7, PSMD14, PSMD6, PSMD7, PSMG2, QTRT2, RALB, RBM25, RBM34, RTRAF, SLF1, SUMO1, TADA2A, TEX30, TMED1, TMEM243, TMX3, TPRKB, TRMT10C, TXNDC17, UTP23, VRK2, ZCCHC9

Column: mmc7.xlsx-Tab_a-darkorange
Caption: are enriched in DEGs for MONs versus ORGs at one or more time points (**Table S6**)  Table S6. WGCNA Analysis in MON and ORG Samples at TD2, TD11, and TD31
Genes (127): ABCD3, ACAN, ADGRF5, ANAPC11, ARMC1, ARPC5, ARPC5L, ATG10, ATP5F1E, ATP5MK, ATP5PB, BRK1, CAPZA2, CCDC90B, CCT4, CEP20, CIITA, CISD1, CMTM6, COL6A3, COMMD6, COPS9, COX16, COX4I1, COX5B, COX6C, COX7C, CUL2, CWC15, DCPH1, DDT, DDTL, DNAJB11, DTD1, EEF1A1, EEF1B2, EIF1AY, ETFA, GEMIN6, GTF2H5, HDIP1, HSPE1, IDI2, LDAF1, LDHA, METTL5, MICOS10, MRFAP1, MRPL47, MRPS21, NACA2, NDUFAB1, NDUFB3, NDUFB6, NDUFS4, NKIRAS1, NOL7, PARK7, PBDC1, PFDN2, PIN4, PLGRKT, POMP, PPP1R3C, PSMA1, PSMA6, PSMB1, PSMC6, PTER, RAB4A, RPL10, RPL10A, RPL11, RPL15, RPL21, RPL22, RPL22L1, RPL23, RPL27A, RPL31, RPL34, RPL36A, RPL36AL, RPL39, RPL5, RPL7, RPL9, RPS12, RPS13, RPS18, RPS21, RPS23, RPS25, RPS27A, RPS29, RPS3A, RPS4X, RPS4Y1, RPS8, RWDD3, SEC11A, SEC61G, SHE, SIRAL1, SLA2, SLC25A5, SMNDC1, SOD1, SP110, SRI, SSB, STARD13, TAF9, TIMM9, TMEM100, TOMM7, TXNL4A, TYW2, TZMP1, UBL4A, UQCRB, UQCRFS1, UQCRH, URI1, UTP3, VTCN1, ZNG1B

Column: mmc7.xlsx-Tab_a-darkred
Caption: are enriched in DEGs for MONs versus ORGs at one or more time points (**Table S6**)  Table S6. WGCNA Analysis in MON and ORG Samples at TD2, TD11, and TD31
Genes (154): ACAP2, ADK, ALG11, ANKRD61, AP3B1, ASB1, ATAD3C, ATP6V1D, BCL10, BLOC1S2, BNIP2, BRF2, BTBD10, BTN2A1, C1GALT1, C1orf74, C5orf24, CALM2, CDK7, CHM, CHSY3, CLEC3B, COL1A2, COL3A1, COPB1, CORO6, CSGALNACT1, CSNK1A1, DBT, DCAF4, DCUN1D5, DISC1, DLD, DPM1, DSE, EFR3A, EHBP1L1, ELF1, ELL2, EMC1, FAM3C, FBXL2, FBXL3, FBXW2, FGF5, FKBP7, FKTN, GATA3, GLS, GOLIM4, GRB2, GSTA1, GTF2E2, HARS2, IFITM3, IFT20, KIF3B, KIF5B, KIFBP, LACTB, LGR4, LIPH, LRRC57, LYPD6B, MAFB, MAPK9, MDH1, MKLN1, MLN, MMADHC, MRM1, MTPN, MTR, MYLIP, NAA20, NADSYN1, NCK1, NMD3, NT5C1B-RDH14, NTPCR, NUDT9, ODF2L, OSTC, PACSIN2, PARVB, PDHB, PGCKA1, PIGF, PISD, POSTN, PPFIA1, PPP2CB, PPP3CA, PROS1, PSMD13, RAB1A, RABGGTB, RAD17, RASA3, RBAK, RBM7, RDH14, RELL1, RIOX2, RIT1, RNF135, RNF19A, RPS6KB1, SCFD1, SDC4, SDF2, SEMA5A, SENP5, SFT2D1, SGCB, SHQ1, SLC26A2, SLC2A4, SLC35B3, SNF8, SNX11, SORT1, SP140, SP140L, SPRTN, STPG4, SYNPO2, TCEAL4, TCEAL8, TCEAL9, TEKTIP1, TGFBR2, TIMMDC1, TLR1, TM2D2, TMED10, TOR1B, TPD52L2, TRIP11, TRIP4, TSC22D3, TXNRD3, UAP1, UBLCP1, USP45, UTP14C, VAMP7, VCPIP1, VIRMA, VPS4B, WDPCP, WWP1, XKR6, ZNF284
